Paper: PMC5420796
Gene lists read by software from the paper's tables and supplementary files (Rummagene). Names were converted to human gene symbols, whatever the organism studied; row order is not kept.

Column: emm2016173a.nxml--Gene_name
Caption: (Realplex 4, Eppendorf Corporation, Hamburg, Germany). The primers used for PCR are presented in **Table 1**  Primers for real-time polymerase chain reactionβ-actinBMP2RUNX2ALPBSPOCNCOL1A1
Genes (5): BGLAP, COL1A1, IBSP, BMP2, RUNX2
